Paper: PMC7985846
Source: Rummagene, which extracts columns of genes from supplementary tables. Genes are given as human symbols even where the study used another organism, and not in the table's order.

Column: fonc-11-619003.nxml--TLR
Caption: chemokines expression is associated with immune infiltration in SKCM patients ( Figrues 10A–P and **Table 4**)  The Cox proportional hazard model of CXC chemokines and six tumor-infiltrating immune cells in SKCM (TIMER)B_cellCD8_TcellCD4_TcellMacrophageNeutrophilDendriticCXCL1CXCL2CXCL3CXCL4CXCL5CXCL6CXCL7CXCL8CXCL9CXCL10CXCL11CXCL12CXCL13CXCL14CXCL16CXCL17
Genes (6): CXCL1, CXCL10, CXCL13, CXCL5, CXCL8, CXCL9

Column: fonc-11-619003.nxml--Unnamed_0
Genes (16): CXCL1, CXCL10, CXCL11, CXCL12, CXCL13, CXCL14, CXCL16, CXCL17, CXCL2, CXCL3, CXCL5, CXCL6, CXCL8, CXCL9, PF4, PPBP

Column: Table_1.docx-0-Gene
Caption: Green dye (TaKaRa, Shiga, Japan). The primer sequences of relative genes are provided in **Supplementary Table 1**  The primers used for quantitative RT-PCR  Click here for additional data file
Genes (17): CXCL1, CXCL10, CXCL11, CXCL12, CXCL13, CXCL14, CXCL16, CXCL17, CXCL2, CXCL3, CXCL5, CXCL6, CXCL8, CXCL9, GAPDH, PF4, PPBP
